Gene lists read by software from the paper's tables and supplementary files (Rummagene). Names were converted to human gene symbols, whatever the organism studied; row order is not kept.

Genes (73): ABCA1, ABCA10, ABCA6, ABCB11, ABCG8, AFF1, ANKS1A, APOH, ARID1A, ASGR1, ATXN2, B4GALNT3, BRCA2, BRWD1, CELSR2, COBLL1, CSNK1G3, CYP26C1, DCPS, DNAH10, DNAH11, DNAJC13, DOCK7, FAM117B, FRK, FUT2, GPCPD1, HGFAC, HK1, HMGCR, HNF1A, INSIG2, ITIH4, KANK2, KPNB1, L3MBTL3, LDLR, LIPC, LIPG, LMAN1L, MACO1, MIDEAS, MITF, MTARC1, MTTP, NECTIN2, NF1, NUP93, NYNRIN, PARP9, PCSK9, PLEC, POR, PPP6R2, PXK, R3HDM2, SLC22A1, SLC2A2, SLC35G2, SLC67A1, SNX17, SPTY2D1, ST3GAL4, STAT5A, TIMD4, TM6SF2, TMEM258, TMPRSS11E, TOP1, TRPS1, ZNF226, ZNF329, ZPR1
Column: 12916_2025_4329_MOESM1_ESM.xlsx-Table_S10-Unnamed_4

Genes (194): ABCG8, ACSS2, ADAMTS7, AGER, AIG1, AKAP12, AKAP6, ANAPC4, AOPEP, AP3D1, APOE, ARHGAP10, ARHGAP26, ARL17B, ARSB, ATXN1, ATXN2, AURKA, AUTS2, BMP1, BNC2, BRWD1, CAND2, CASZ1, CAV1, CCDC127, CDH13, CDKN1A, CDKN2A, CEACAM3, CELA3B, CELSR2, CFDP1, CHP1, CHRNA3, CHST6, CLCN6, CNKSR3, COL25A1, COL4A1, COL4A2, CPEB4, CSMD3, CTNNA3, CUX1, CYP46A1, DAB2IP, DENND2B, DHODH, DIAPH1, DIP2C, DOK7, DOT1L, EDNRA, EHBP1, EHBP1L1, EML1, ENPEP, EPHA3, ESR1, EXT1, EYS, FAF1, FBN1, FER, FES, FGD6, FHL3, FMNL2, FN1, FOXK1, FRMD4B, FTO, GGT7, GHR, GIGYF2, GMDS, GRHL2, GTF2IRD1, H3-3B, HEATR5B, HHIPL1, HNRNPUL1, HOXB3, HSPG2, ICA1L, INPP5B, ITPR2, KCND3, KCNH2, KCNJ5, KCNK5, KCNN2, KCNN3, KIAA1217, KIAA1328, KIFAP3, LIPA, LOXL1, LOXL4, LPA, LPL, LRP1, LTBP4, MCF2L, MIA3, MICU2, MPIG6B, MRAS, MTHFD1, MYBPC2, MYH7, NBEAL1, NBPF19, NCOR2, NDUFA8, NEURL1, NFIA, NKAIN3, NME7, NOS3, NOTCH4, NR3C1, NR3C2, OBSCN, OPCML, OVOL1, PAX6, PCSK9, PHACTR1, PHLDB2, PLCE1, PLCG2, PLPP3, POLR2B, PPFIA4, PRDM16, PRDM6, PTK2, RGL3, RP1, RPAP1, RPL3L, RPL7A, RPS6KA2, SCAF4, SCMH1, SCN5A, SH3PXD2A, SLC22A5, SLC24A3, SMARCA4, SMG6, SOX5, SPATS2L, SPNS3, SSBP3, STARD13, STIM1, STOML1, STRN, SUN1, SYNE2, SYNPO2L, TBX5, TBXAS1, TCF21, TEAD1, THADA, TJP2, TMEM170A, TNFRSF13B, TNRC18, TRPA1, TUBA8, ULK4, UST, VSTM4, WIPF1, WNT2B, WWOX, XPO7, XRN2, ZC3H12D, ZC3HC1, ZFHX3, ZNF366, ZNF563, ZNF626, ZNF638, ZNF652, ZNF827, ZNF831, ZPR1
Column: 12916_2025_4329_MOESM1_ESM.xlsx-Table_S14-Unnamed_5

Paper: PMC12382207
